Paper: PMC7042394
Source: Rummagene, which extracts columns of genes from supplementary tables. Genes are given as human symbols even where the study used another organism, and not in the table's order.

Column: fimmu-11-00281.nxml--Gene_name
Caption: expression levels of the core components of the Hippo signaling pathway. As shown in **Table 1**  The expressions of Hippo components in the brainMST1(STK4)MST2(STK3)SAV1LATS1LATS2YAPTZATEAD1TEAD2TEAD3TEAD4
Genes (8): TEAD4 TEAD1 YAP1 LATS2 SAV1 LATS1 TEAD2 TEAD3
